Source: Rummagene, which extracts columns of genes from supplementary tables. Genes are given as human symbols even where the study used another organism, and not in the table's order.

Genes (21): ADAM9, ALOX15B, BAG4, BRCA2, CDH13, CLN8, CLU, CTSB, DLC1, ERCC5, F2R, HMGB1, IDO1, IL4, PPP2CA, PPP3CC, PRDX1, SFRP1, SOS1, TRIM35, WWOX
Column: v1.xml-Table_6-Unnamed_1

Paper: PMC3209417
